Paper: PMC4522657
Source: Rummagene, which extracts columns of genes from supplementary tables. Genes are given as human symbols even where the study used another organism, and not in the table's order.

Column: srep12728-s1.pdf-0-Kinase
Caption: Supporting Information
Genes (15): CSK, FGFR2, EPHA7, PTK2, EPHB1, EPHA3, BLK, EPHA1, FES, EPHB3, PTK6, DDR2, EPHA5, ALK, FGFR4

Column: srep12728-s1.pdf-0-Kinase_1
Caption: Supporting Information
Genes (15): EPHB4, EGFR, FGFR3, TNK2, FGFR1, BMX, EPHB2, BTK, EPHA4, EPHA6, EPHA8, DDR1, AXL, FER, EPHA2

Column: srep12728-s1.pdf-1-FGR
Caption: Supporting Information
Genes (22): TYRO3, FYN, MET, IGF1R, INSRR, TNK1, FLT3, AKT2, NTRK2, RET, KIT, TEC, JAK3, MUSK, LTK, ERBB2, ROS1, TXK, SRM, JAK1, ZAP70, CSF1R

Column: srep12728-s1.pdf-1-FLT1
Caption: Supporting Information
Genes (20): TYK2, MERTK, SRC, HCK, SYK, AKT3, TEK, AKT1, MST1R, ITK, NTRK3, FLT4, PTK2B, INSR, JAK2, LCK, KDR, FRK, NTRK1, ERBB4

Column: srep12728-s1.pdf-3-IKKε
Caption: Supporting Information
Genes (16): MAPKAPK3, MKNK1, STK24, MARK1, IRAK4, LATS2, MAPK9, MAP4K2, MELK, NEK7, RPS6KA4, NEK4, NEK1, MARK3, MST1, MINK1

Column: srep12728-s1.pdf-3-IRAK1
Caption: Supporting Information
Genes (16): SRPK3, MAPK10, NEK6, MAPKAPK2, RPS6KA5, MAPK8, NEK2, MARK2, MARK4, STK3, NEK9, STK10, STK38L, MKNK2, STK26, MAPKAPK5

Column: srep12728-s1.pdf-4-PAK1
Caption: Supporting Information
Genes (20): SGK1, PDK1, PASK, PKN1, TBK1, RPS6KA2, PLK3, PKD2, PAK3, PIM2, SGK3, RPS6KA1, PAK5, MYLK2, PHKG2, PLK1, ROCK1, SRPK1, PDK2, SIK2

Column: srep12728-s1.pdf-4-PAK2
Caption: Supporting Information
Genes (19): PLK2, SRPK2, PBK, TAOK2, PKD1, TNIK, RPS6KA6, SGK2, EIF2AK3, PRKX, SLK, PAK4, PAK6, PHKG1, RPS6KA3, ROCK2, EIF2AK2, PIM1, PIM3
